Source: Rummagene, which extracts columns of genes from supplementary tables. Genes are given as human symbols even where the study used another organism, and not in the table's order.

Genes (19): ACTB C1QA CEBPB CSF3 CX3CR1 CYBB GAS6 GPR34 IL1B IL23A IL6 MERTK NOS2 P2RY12 PROS1 PTGES RPS18 TMEM119 TNF
Column: 12035_2024_Article_4289.nxml-Table_2-Gene

Paper: PMC11711251
